Paper: PMC8766366
Source: Rummagene, which extracts columns of genes from supplementary tables. Genes are given as human symbols even where the study used another organism, and not in the table's order.

Column: 40291_2021_Article_567.nxml--Gene_Biomarker
Genes (8): UGT1A1, NAT2, HLA-B, CYP2C9, CYP2C19, G6PD, CYP2D6, CYP2B6
